Paper: PMC13739494
Source: Rummagene, which extracts columns of genes from supplementary tables. Genes are given as human symbols even where the study used another organism, and not in the table's order.

Column: v1.xml-Table_1-Ensembl_gene_ID; v1.xml-Table_1-Gene
Genes (15): MAOA, BCHE, MAOB, BACE1, PTPN1, CA1, CYP19A1, ESR1, CYP1B1, ACHE, CA7, CA12, ALOX5, ABCB1, ESR2

Column: v1.xml-Table_2-Gene
Genes (10): IL1B, IL6, TLR4, TNF, PIK3CD, STAT3, BCL2, NFKB1, AKT1, MTOR
